Paper: PMC9297641 (part 80 of 92)
Source: Rummagene, which extracts columns of genes from supplementary tables. Genes are given as human symbols even where the study used another organism, and not in the table's order.

Column: 12920_2022_1306_MOESM3_ESM.xlsx-GO_gene_sets_used_in_the_GSEA-Unnamed_296
Caption: Additional file 3. GO and KEGG gene sets used in the GSEA
Genes (291): THOC1, ARG1, VIL1, DISC1, MTHFD1, ZFYVE26, RHOF, PDE6B, FADD, CHMP2B, KISS1, MMP1, PNPT1, ZC3H12A, PHF6, EPC1, ATP7A, NTN1, CDKN1C, ALPL, PIGQ, SFTPD, MUC5B, RANBP2, RPS7, VCAM1, SGPP1, SP1, FLT4, CUL4B, MAP2K2, SREBF1, CLCN4, SPRY4, PEX16, TAP2, S100A8, CD47, PRPF3, IL17RC, AURKB, POLR1C, CDC6, IQGAP1, TCEA1, SLC13A5, SCNN1B, PIGB, ACSS2, RTN4R, USP7, BOK, CEP290, EIF2B4, JPH2, NUDT15, GDNF, COL9A2, MAP3K7, PTEN, FMNL3, COG1, AXIN1, SLC29A3, ZFP36L1, RNF26, IL6ST, FIGNL1, SEMA3E, TSPO, SUCLA2, HAO1, ABCC10, TRIP4, KLF4, HRAS, SART1, AUTS2, LZTR1, BARD1, MEN1, AP3B1, PALLD, TRIM5, OTUD6B, ARHGEF2, CILP, CTSK, KIF1B, PYGL, MTG1, CCNA1, CACNG8, TIMP2, LMX1B, INVS, CALM1, PSMC5, GUSB, TKT, PPP2CA, PPP1R15B, TERT, TNFSF13, PEX1, LRTM1, CEP164, STK11, ARHGEF10, MRPS25, STK3, SERPINH1, SKI, CYP4F12, PSME2, TNF, BCL10, TACR3, THBD, RPL30, IDH3B, SOCS1, PTPRF, P2RY1, MRPL11, MECR, RPL7A, RFWD3, SHH, SCN5A, PUS7, SLC25A4, SPAG16, RASGRF1, SFI1, BCR, RARB, BBS2, SPTB, AGRN, PRKCZ, TFG, MKNK1, ERCC1, XBP1, TPD52L1, TNR, BBS4, MRPL34, AGGF1, ALG13, RAB11FIP1, RB1, PEX6, TGFA, TPR, CA2, PTPRO, RAC2, SCT, ASH2L, TP53, UBE2A, PTPN11, BRCA1, PTK7, SRC, CDC50A, ATP13A1, SLC30A1, ABCD3, DIP2B, CD86, CASK, BLOC1S3, BANF1, SOX4, BMPR1A, NCF1, SMARCA1, GATA2, TUBB3, PRKAG3, ARHGAP19, FCHSD2, ELOVL3, FZD1, RAB34, SRL, PSMD7, TNFSF10, ITSN1, MRPS15, RPL3, CCL19, ARHGAP24, AFF4, RPL9, POR, IL6, PFKM, NSD1, CLTCL1, S100A6, MFSD8, SGCA, TRIM8, RGS2, TNFSF15, NEK1, PPM1G, CADPS, ANXA8, GPAM, NAB2, PORCN, ANP32A, RBM15, PSMD11, SLC5A5, NR1H4, BARX2, SMARCB1, KLHL13, PDLIM1, SUMO1, DYRK3, NDUFS4, BAG3, SLC45A3, RNASEL, BIRC3, TRAPPC4, PTGER2, TRPV4, CAPN5, RYR3, ZW10, CD36, MYO9A, MRPS11, CLSTN3, AGTR2, STXBP1, UCHL1, GPR35, CAV3, TESK1, COL9A3, ZNF594, TSPAN7, NDUFV3, MIER1, BMP2, YWHAB, CD276, RET, USP14, PIR, ACAD11, SCN1B, IFNGR1, LGALS14, IDS, MYOM1, CDCA7, PPP1R9B, SNTA1, TAP1, AAAS, AQR, INPP5E, PACS1, GPR137B, UBE2D3, PRKACA, PRKCD, SPHK2, PPOX, KLHL7, MEGF8, CALB2, CYB5R3, PRKAR2B, SOCS5, PHF5A, HPRT1, COL1A2, FZD3, TNNT3, OTX2

Column: 12920_2022_1306_MOESM3_ESM.xlsx-GO_gene_sets_used_in_the_GSEA-Unnamed_297
Caption: Additional file 3. GO and KEGG gene sets used in the GSEA
Genes (295): COQ2, IER3IP1, EIF2S3, TNFSF9, MRPS11, SLC30A3, ZMPSTE24, RFXAP, SLC40A1, SACS, BMPR2, CPNE5, MRPL32, ARL6IP6, TRAPPC1, SRPK1, CADPS, ADA, DRC9, CAMK2G, MSH2, PSMD8, SNIP1, CACNG6, TAF15, TNFSF10, TAP2, HDAC9, SLC12A2, AP3D1, BRD2, SMARCAL1, CHKB, COL17A1, SPARC, DNAJA3, C5AR1, CPEB4, PRKAR1B, ADNP, MESP2, PDGFD, PIAS1, TNKS2, TAL1, LGR6, SLC5A3, DDA1, SRI, TOMM22, CAV1, DPM1, TCOF1, PTPRJ, COG7, NGLY1, PERP, TRIP4, MAGEL2, EXT2, CBS, SEMA7A, TNFRSF18, BRAP, NDUFS8, SRC, BAX, PON2, EED, MMAB, WARS2, RGS4, STAMBP, MECR, VEGFA, UBA52, RFK, TPM1, ATG16L2, PDLIM7, MICAL2, ALG1, S100A8, IRS2, TAF6, NXN, P2RY2, WAS, SOX12, PLA2G6, EIF2B1, TNFRSF14, CASK, YES1, ZNF341, SHH, INTS1, FANCG, COL14A1, SORBS2, NRP1, PTN, CA8, FKRP, S100A9, CUL4B, TGFB1, HAVCR2, CUL7, VCP, NCR1, SNX6, POLG, RAB11B, FGF23, DHCR24, KCNQ1, DAZ2, CLEC7A, IL11RA, TRPC5, OSBPL2, STK4, VANGL2, LMBR1, CLTC, HNMT, CHMP2B, KRAS, ARSJ, MCPH1, PYGO2, PCTP, NSD1, RPL10, ZDHHC11, GDNF, SPTBN1, FCGR2B, HBA2, MRPL9, PTTG1, APOLD1, PRKCD, STAC3, RPL4, SREBF1, CCL5, MYOCD, SMN1, GRN, NR1H2, PMP22, SH3GL2, PTPRS, IGF1, KLHL1, TRAF2, MANBA, ZFP36L1, SKAP1, TAPBP, USP46, UCHL1, SLC17A5, HOXD13, SCNN1G, PKP4, STXBP2, TDG, TSG101, ATP7A, PRLR, RILP, BRAF, PEX7, TP53BP2, ATP10A, TNFRSF1A, LDLR, DMAP1, TGFBR2, SUPT6H, SEMA4A, SMARCA2, RBM3, CALM2, RPL27A, BRSK1, TBX20, PDLIM1, PTGIR, SMARCE1, LZTR1, BCL2, SLC39A10, ARHGAP24, CDK10, BICD1, ZNHIT3, NQO2, MAP3K7, ATIC, SLC6A1, NLRP3, JPH2, CDK5RAP3, THBS1, PMAIP1, HDAC4, RCBTB1, NDN, SLIT2, PLOD3, NR2F2, TLN1, CCBE1, ODAD4, GJA10, BCORL1, HEG1, QDPR, PIGM, PTGER4, PSMD12, PTPN5, RDH12, SDC1, SMPD1, TNKS, SAFB, CEP290, MDH2, LAMA3, ERGIC1, SLC11A1, DYSF, PRKCA, RFWD3, NOLC1, PRKRA, CASP10, CCL3, CCNB1, PSMA4, ONECUT2, TMEM100, UBE2M, MAPK1, KIF23, RPS29, TBP, PLCB4, REEP6, UROS, MCEE, STEEP1, HCCS, SLC4A7, YWHAE, ZC3H10, MRPS9, RPL8, SLC30A2, SSH3, GATAD1, PIGV, NPFF, ACTN2, SKI, GNPTAB, TRPV4, PTK2, SCN3A, IRF2BP2, TP53, LPIN2, CRADD, GATAD2B, DGKE, FAM111A, WDR1, AIFM1, FANCF, SART3, ADPGK, OPA1, CLDN5, PPM1F, RAC3, SDHD, SCYL1, GTF2I, NR1H4, SLC1A4

Column: 12920_2022_1306_MOESM3_ESM.xlsx-GO_gene_sets_used_in_the_GSEA-Unnamed_298
Caption: Additional file 3. GO and KEGG gene sets used in the GSEA
Genes (285): PHACTR4, MYD88, TSPAN4, SPTBN2, DHX38, FOXH1, ITGB1BP1, TGFB1I1, ZAP70, TRIM8, CLEC7A, NXN, RAB4A, MRPL11, BCL2, PLA2G12A, LDB1, SCN4B, CEP57, SMARCA4, PLAA, RIPK2, STAG2, IDS, AXL, BANF1, EEF1A2, PIWIL1, GJB3, SNCA, FANCA, CDCA7, SLC30A4, SHH, INPP5E, ABHD1, PML, MOAP1, RPL11, GNPTAB, CNTNAP1, SIM1, PDCD5, PPM1F, GCM1, TRPV4, SDC1, RPL28, IL1RAPL1, IQSEC1, PTEN, RDH5, BLM, GUSB, RET, DNAL1, FANCL, DACT1, ACTL6A, SREBF1, TTLL7, IL18R1, RPL9, CHMP4C, FOSL1, SLC25A12, ZNF462, PTGFR, NEK10, IFT54, SPN, PSMD9, SLC5A5, ZNF142, COL4A4, SLC6A2, MAT2A, CHSY1, PPP1R15B, THAP7, TBC1D24, FGF18, CAMK1D, STXBP3, COL4A3, POPDC2, TGM1, ACTN2, NDRG2, CIITA, MTA1, EPB41L5, CBLB, HADHA, ARHGAP24, TCF15, LRBA, PLP1, TSC1, NEXN, SLC20A2, MAPK3, ADAM17, RPL5, SLC2A3, CUL4A, AIM2, CAND1, TSC2, TRADD, SPAG9, WNT11, PRKAR2B, EFTUD2, SLC30A3, BRCA2, TERF2, BBS4, YWHAG, EPB41L1, HNMT, PTDSS1, PRPF38A, PINK1, SVIL, NOS1, HIBCH, ROCK1, KIAA0319, GTF3C5, RBM10, DPF2, PRAM1, HRK, RAC1, BCL6, ABCC6, THBS4, FBN1, PIGO, VEGFB, NDP, PIAS2, SESN2, TLN2, BAZ1B, TBCE, STAR, PCDH19, MKS1, PIK3R5, NCOR2, SMARCD2, MIB1, CCL19, RAD1, SRF, NDUFB8, RBM4, LBR, BGLAP, ARHGEF5, HOXB1, TNF, EBP, ERCC1, CFLAR, STK3, PTPRK, LRRC56, TNFSF18, EIF2AK2, STK16, WWOX, FRG1, SEMA4G, TUBB, ILDR1, CCBE1, PSMD13, KLHL24, TRAF5, CDC42BPA, ABL1, SP3, FBXW7, USH2A, TMEM107, RAF1, MTUS1, NID1, NPHP4, TAL1, AIRE, PSMA5, CTSC, PMM1, TMUB2, UBE2I, SLC39A10, GNAQ, CNOT2, DOCK7, CD74, HTRA2, TERT, CHD8, MCOLN1, UCHL3, CAT, PPP1CA, CCDC40, UGT2B28, PDK3, PPT1, SLC12A2, SETBP1, SDCCAG8, RAB33B, FCGR2C, ZMPSTE24, DYNLL1, HSPB1, CALM2, TGFB3, ARHGEF7, RAD9A, ZC3H12A, COL9A3, POP1, TMEM43, SLC4A8, RPL12, DDX6, HCN3, TNIK, NFIX, USP46, MRPS9, FCGR2A, MAPK1, NOTCH2, MTX2, SMO, S100A9, ZNF628, ARL3, GPR68, HAVCR2, CUL5, RUNX2, CCNK, ACBD6, C6, P2RY6, TOP2A, PSRC1, WNT10A, SPG7, BRAF, S100A12, UBB, MRPL44, SNX14, VASP, ADIPOQ, ACAD9, CD1D, PLOD1, SSTR2, NTN1, TPI1, TRAF6, MMP14, UBE2A, PRPS1, PHKG2, NPFF, DNMT3A, ARFGEF2, SUCLG1, BMPR1A, TNFRSF1B, RP9, PSAT1

Column: 12920_2022_1306_MOESM3_ESM.xlsx-GO_gene_sets_used_in_the_GSEA-Unnamed_299
Caption: Additional file 3. GO and KEGG gene sets used in the GSEA
Genes (284): PRKACG, SEMA6A, CAPN2, CALM3, NDUFS3, FGF17, SCN5A, PRPS2, CNOT8, UCN, RUNX1, VAMP4, IRS2, ZBTB16, PTPRO, CAD, NFIB, CLTCL1, PPP1CB, DRC2, NID1, VAMP2, FLI1, RPS3, GBA1, SCPEP1, NRIP1, DMPK, STK4, SLC7A5, GNAO1, AP3B1, SEMA7A, SPI1, HMGA1, STAC, ALDH3A2, PSMA6, YWHAH, PSTPIP1, PBX4, MDH2, ADAMTS10, CTCF, COLQ, ARL3, GTF3C4, TPR, PSME1, ACTN2, ACTR10, SRC, STIL, TXK, POF1B, RILP, TOP2B, BCOR, RNF6, FZD5, TNFSF14, TUBG1, SATB2, CAV2, SLC6A4, RUVBL1, ARHGAP24, RPL6, IL27RA, EVC2, PEX11G, ANKRD55, SCN7A, RRAGD, RET, RAB11FIP3, USP4, RAB18, ALG1, AAAS, REEP6, SHMT2, MCTP2, MEN1, PMM2, PUS7, B3GALNT2, RAD17, BCR, MAP4K3, MTHFR, ALAD, PRDM5, SHH, MPI, SYP, TMSB10, P4HB, AURKB, TSEN34, RAD51C, KIAA0586, SMPD1, LETM1, SOX4, PPP3CB, BCL2, CCL21, ACTN4, ERCC4, TTC7A, S100A10, MAG, SCARB2, CD3E, UBE2D3, PHACTR4, TRIM8, MAPK7, NPHS2, RGS2, TNP1, COQ6, RB1CC1, SLC26A6, SLC25A26, TNFAIP3, VNN1, WDR19, ABCG5, STAT5B, DNASE1, BMP5, CCNE1, SSTR3, SCP2, FADD, GPT2, IQGAP1, RB1, DDX46, FBXL4, MAPK8, LRSAM1, CD79B, SPTBN4, ALS2, TMPO, DPF2, PTK7, NDRG2, IFT80, RPL12, RIPK4, MME, SLC5A3, SMARCB1, CAPN1, FGF23, RIPK1, CEP290, BMPR2, MMP14, PSMD10, DHTKD1, STAT5A, HMOX1, PRKCD, BCL2L12, PIGW, MRPS34, RAP2C, PHYH, ITCH, MYF5, POLR1C, BARX2, NIPBL, THBS1, VPREB1, LSM10, CD248, TGFB3, PSMB9, NPR2, CEP57, RAB5A, RAB1A, PIK3C2A, SCNN1B, SETBP1, WARS2, UVRAG, VCP, DDIT4, SART1, MRPS6, HUWE1, PTK2, SLC6A1, TSG101, SLC30A4, ACTB, RARB, PYCR2, TAGLN, KRIT1, SLC35C1, SLA2, CBFA2T3, RNF8, ZCCHC3, CDKN1C, NAPA, MRPL9, TRIP11, USP27X, AXIN2, PABPN1, PICK1, UBC, STAT1, CARD11, SNTA1, RNF10, CDC6, ARHGAP18, SMO, P2RY11, NDE1, ITK, LPGAT1, MMP21, NDFIP1, COG6, SMARCAL1, SDCBP, CXCL12, TRAPPC4, IFT52, SPHK1, DERL1, OTOF, BCORL1, MCOLN1, GABRG2, SLC7A1, ABCG1, CD99L2, NOS3, ATP1A1, SYT7, CUL3, PTTG1, ELMO1, PEX3, VEGFA, TNR, PTEN, RPL29, TLE6, PPM1D, ALG13, TIAM1, TREX1, SSTR2, TMBIM1, RPL10, PSMB4, MYO9A, RPL30, CCND1, CD3G, FRMD5, ZBP1, PLCE1, TSC2, ALMS1, ACTG1, WWOX, NPY1R, SREBF2, INSR, TBX6

Column: 12920_2022_1306_MOESM3_ESM.xlsx-GO_gene_sets_used_in_the_GSEA-Unnamed_300
Caption: Additional file 3. GO and KEGG gene sets used in the GSEA
Genes (294): PDGFB, SOD1, VCP, MTM1, SH3TC2, CD28, REN, SCN7A, NDUFS3, ZFP36L1, EIF2S3, UVRAG, HPS5, B3GALNT2, BNIP2, TOE1, GPC3, TNF, GATA2, SLC13A5, CNTNAP2, ACSS1, TNXB, PRPS1, MAPK1, MAP1LC3B, UBTF, MTMR2, C1QBP, GATAD2B, PSME2, RPL38, SLC10A3, TYROBP, KISS1R, CLTCL1, RORA, COL9A2, OR9G9, TRMT1, MDH2, STIM1, FANCG, PPP1CC, MTA2, STK11, MRPS5, LETM1, LRBA, YES1, NOTCH2, RPL13, RNF4, FBXO38, TIAM1, NLGN4X, MASTL, DDX6, MYOM2, NIPBL, CACNB3, NFIX, CALM3, TBX15, RUNX3, S100A11, LACRT, PTPRJ, ERCC3, RBM17, ABCG8, TNFSF13, TUBB, YEATS4, NR1H4, GTPBP3, SRF, KIF14, PHF6, TRIP13, PHLDA2, SMARCC1, PPARA, MYADM, KLF5, PRPSAP1, USP1, STAT5B, SNAP29, EGFR, CCL2, PRPF31, RPS6KA1, POFUT3, BAD, DCLRE1C, HADHA, IFT20, RIOK3, TRIM21, SLC6A2, VAMP8, ATG5, HMGA2, CD8A, BCKDHA, IFRD1, MAP2K1, SORL1, PLA2G6, NAGA, POLR1D, PINK1, AKR1C3, EBP, TBX3, NGLY1, CD38, TBC1D4, KCTD10, PTPRS, SESN2, FSD1, MAP2K6, ALKBH1, PMM2, ARX, TP53, WWOX, ZP3, PSMA7, GFM1, RAB3A, IL18R1, SLC2A1, ALG2, NAGK, VEGFA, UBE2T, RPL31, MKS1, DAG1, STAT2, BGN, TTN, STX16, RRM2B, FARSB, SSTR3, ATP6V0D1, TASP1, RAC1, FCHSD2, PLEKHN1, KLHL7, KLHL22, NFKBIA, SOCS2, SLC26A8, EPX, MAP2K2, BCL2A1, SPN, RGS10, FLNA, TPM2, NEDD4L, MAGEE1, ENG, SKI, TOMM20, RIPK2, RASA1, CAMK2G, GABRD, SYNJ2BP, BAZ1B, MAFB, CYFIP2, MAP6D1, MRPS28, PCCB, UBE2L3, TSPO, CDKN2A, BCL3, ZNF598, ALAD, ARMC5, DOCK6, VWF, SMO, CACNA1H, P2RY12, RPL11, NHERF1, CUL1, ACTB, NDRG4, NSD1, SLC4A5, DYNLRB2, EIF2B4, C5, GTF3C3, YIPF2, MYLK, TTC7A, CARD11, CXCL12, DUSP16, YWHAZ, SFPQ, PSMD11, OGDH, PKP4, RUNX1T1, TRAF6, BBS12, RAD21, XRCC4, SLC44A4, RPL7, MRPL1, COG1, PLEKHA4, SLC6A6, RAD9A, KLF4, TRIP4, PLOD1, PTN, ATP7A, PREX1, SPRED1, AP3D1, ADSL, CDKL5, NUP107, UBE2D1, SOX4, CALD1, CUBN, SLC39A4, NEUROD2, SDCBP, SAMD9, SDHC, CDC5L, COG5, ARHGEF2, BRAF, KLF7, TLE1, CD34, CBLB, PHOX2B, NPY2R, THADA, TMEM106B, WNK3, LAMB2, MPL, FBN1, ELOVL4, PIP5K1A, CHD7, STAT3, ARID1B, SLC30A5, BMP6, PEX16, TOR1AIP1, SLC26A2, FBXL15, ARID4A, DNAJA3, PLEKHA1, DST, TKT, NANS, MTA3, CYBA, TSLP, PTGDR, GDPD2, PRKCE, SCNN1G, RP9, TRIP11, PPM1D, VASP, SYK, CLIP1

Column: 12920_2022_1306_MOESM3_ESM.xlsx-GO_gene_sets_used_in_the_GSEA-Unnamed_301
Caption: Additional file 3. GO and KEGG gene sets used in the GSEA
Genes (286): THBS4, DPF2, PTPN2, TNFSF15, AIRE, WRN, PLXND1, PARD3, TLR2, PAX8, SOD2, BRIP1, RPS6KA5, SLC16A2, UCN, XPNPEP1, BUB1B, PRKCG, PARS2, TRPC4, IVD, SLC6A6, STUB1, LAPTM5, CAMK2B, ITGA6, VEGFB, PLEKHA2, ULK1, PTN, ITCH, ALDH7A1, TWIST1, RGS11, MED28, CLIP1, TJAP1, RYK, TRPM2, SPARC, ABCB11, CUL1, AFF4, SMARCC2, ARHGEF2, STX11, RBBP4, TPST2, CHD7, STIM1, CD1D, SLC4A1, ARHGEF5, PPP1R9B, WAC, PDSS1, GUCA1B, CNOT12, RPLP0, RAD51C, TBPL1, MCCC2, PHC1, CA2, TNFSF9, ATG9A, UBE2D2, PYGO2, RPL7A, NRL, CCL3, MYOZ3, CTCF, PRCP, ALOXE3, CDKN1C, ARL2BP, PSMD12, DYNC2H1, VPS18, EED, ACOX2, DNAJC3, PTEN, NOL3, MYO9A, TRPC5, BANF1, RTN4R, DGKE, NUAK2, MYLK, TNFSF18, SCN9A, MED12, CDK5R1, AFG3L2, RP2, PARP9, ERCC3, CBFA2T3, PRPSAP2, SSH3, SYP, C5AR1, RENBP, PAK3, PRNP, ANKH, BTC, IL2RA, CD36, SMO, RIOK3, BAG5, TBX3, APLN, IFT140, SOX4, TBK1, RNASEL, TRIM41, BCAR3, RPL15, STAT5A, SLC23A2, RAD17, DCHS1, ORMDL1, PTGER1, BCOR, DPM3, CEP76, BLK, MATR3, UBE2T, UROS, FANCL, CHRNA7, NDUFV1, RELA, MVK, S100A12, ROCK2, FRAS1, CYB5A, CD84, SLC6A7, DPM1, PPARD, TAS2R3, PVR, VIL1, OFD1, BAG3, GGH, RPS6KA2, STXBP3, PAX4, CCL2, NHERF1, MUC5B, RPL12, ZAP70, PLA2G10, AGPAT2, BIN1, STAR, CHD2, SYCE1, ASAH1, CDC42, SRC, EIF2B2, PEX13, PTK7, EXOSC2, KCNAB2, CYBB, TCF15, EPB41L5, ZFYVE26, SGCA, ARHGEF6, PSMB1, CALR, MMP14, SCO1, TP53BP1, CNTNAP1, SOX10, SOS1, PPP1R3D, SLC6A9, TARBP2, SFRP1, HERC2, TRAPPC4, ENPP1, AUTS2, EXOC4, RAB3B, VAV1, MEGF8, PTPRS, RRM2B, ALPL, CLDN1, CXCR4, SH3BP5L, C8G, RAC2, SH3PXD2B, AURKA, COG5, BAZ1B, SELE, RDH12, PPP1R16A, ADAMTSL2, CD4, PTPRO, CTLA4, PTPN22, RERE, SH3BP2, MRPL41, CYP4V2, AIM2, DENND1A, CDKL5, MFAP5, PNPLA4, UQCRFS1, HECTD3, ERLIN2, FBLN5, PCCA, IL18RAP, PTGDR, TRPV4, ARHGAP25, RNF6, GNS, RPL27, SIPA1, RBM19, DYNLRB1, PINK1, CAV3, COPS3, PTMA, ZCRB1, OBSCN, EXTL3, STATH, FREM2, UCP2, BMPR2, TSEN34, STXBP2, POLR1C, RPL32, KIAA0586, SLC2A1, PMM2, C3, CPT2, COL13A1, TERF2IP, PRKAA1, LZTR1, CNGB1, SNCA, PHGDH, OXSR1, RUNX1, NDUFS3, CITED2, TIMP2, UBTF, DDO, TLE2, ZAN, S100A10, STAT3

Column: 12920_2022_1306_MOESM3_ESM.xlsx-GO_gene_sets_used_in_the_GSEA-Unnamed_302
Caption: Additional file 3. GO and KEGG gene sets used in the GSEA
Genes (281): MYO9A, POMT2, FZD5, SLC33A1, PHEX, OVOL2, TAS2R4, STAT4, ACTN4, SPOCD1, CD40, PSMB9, PRKCH, HMBS, CALCOCO1, CNOT6, PSMB2, WNK1, MTR, TLR3, WASL, ALMS1, MTFMT, SFTPD, RPL17, RPS3, RPL13, TRIM47, FGFR3, PSMF1, STARD3NL, NUP153, CCL3, GPR35, RFXANK, ZNF687, RB1, ZP3, GUF1, SLC6A4, DNMT3A, SYNGR1, VRK1, MARK4, NGLY1, CUL7, IFT88, ARX, MTMR4, MAP2K1, PTGER2, IKBKG, NDEL1, HTRA2, IRS2, P4HA1, ERBB4, EIF2B5, PTGER1, CDC42BPB, VAMP2, TNFRSF14, TEKT1, TSPAN7, S100A13, SLC10A7, FANCF, LETM1, KLF11, TRIM46, PRKCZ, SRF, SNAP25, FBF1, PRSS3, WWOX, ITCH, COPB2, MRPL44, DACT1, HYAL2, TNFSF18, EBP, STK3, RELA, SCN10A, STX10, UBE2D3, CCL5, TSC1, CTPS2, ZYG11B, TACR1, RBM8A, CCR2, MAP6D1, SSH2, ELOVL5, ZSWIM5, AFF4, FGF9, ARMC10, SLC23A1, RNF6, ETFA, BCL2L1, GPX4, NHERF1, FANCG, PARS2, NPHP3, SFRP2, MERTK, COL6A3, MFN1, DHX38, NTNG1, NLGN2, FLII, HIC1, SNX4, THRA, ACAT1, ARHGAP17, POMC, WAS, PHF12, CSPP1, STK11, PINK1, RPS6KA3, JMJD1C, SOS2, XRCC2, EIF2B2, SMARCD1, SLC6A8, BCL10, TSPYL5, MBD5, KMO, PORCN, TLE3, GOLPH3, RAD21, ATIC, TRIP13, IFIH1, SSBP1, XPNPEP2, NAGS, PPP1R8, RCSD1, TPST1, CFH, NIPA2, UCP2, SUMO3, RBBP5, CHD7, SPI1, TCN2, CD3E, TDP1, OFD1, RPGR, UTRN, SYK, PRPF18, SOX4, SART1, VDAC1, SLC24A1, NDUFS8, WNT2, PTPRS, MID2, SELP, RGS2, CDH1, LFNG, EIF2AK3, IRF2BP2, DYRK4, CHMP2B, NTRK1, NADK, CASP3, SYT5, KY, MEOX1, SPRR3, TIA1, ORMDL3, MRPL40, LMBRD1, BMP2, SEH1L, CD5, PEX14, IQGAP1, CFLAR, SBF2, CACNB3, RELN, NCOA1, TPM2, ERCC5, PTPN11, CXCL16, ATP10A, ANAPC1, ELL, IL18R1, XYLT2, GSS, STK4, BCAR3, MAPK1, SDCCAG8, STXBP1, RPL8, UBE2N, PIGO, PTCH2, VPS33A, CLOCK, NDUFB11, WDR1, CYP4F12, SH3GL1, MMP2, ZFP36L2, RTN2, TRPC6, UGP2, PIGW, PTPN6, PDK3, TWIST1, FRAS1, HSPB1, VAV2, NDUFA10, PSMD13, RAB6A, CCL21, UTY, PLEKHF1, RPL34, RPL24, TFAP2A, SIAE, TRIP12, NCF1, FKBP14, BCL11A, DHX16, FEZ1, HERC1, ZNF41, CROT, SOX15, GGT1, WDR35, BDNF, ERAL1, CDKN2C, SASH1, DGUOK, KIF11, TMEM38A, KIF3B, RALA, ARHGAP22, ISCU, PMPCA, BLTP1, UBA52, LDB2, FOXE1

Column: 12920_2022_1306_MOESM3_ESM.xlsx-GO_gene_sets_used_in_the_GSEA-Unnamed_303
Caption: Additional file 3. GO and KEGG gene sets used in the GSEA
Genes (283): BAG3, SP1, RBL1, CCNK, KREMEN2, PMS1, GNAS, C19orf12, PTRH2, BCR, SYDE2, CDC14B, RAP1A, BBS2, UBE2L3, TLE4, PIK3CA, CD6, CD38, PRKAR1A, DGAT2, PHIP, GFRA4, TLR4, YWHAB, TLR2, SNAP23, SLC26A2, BMPR1A, RFWD3, CD44, RYR1, CWF19L1, XRCC3, DKC1, BRCA1, CRB2, SUPT5H, ABCC9, BMP6, HLA-DRB1, SLC25A1, STAT5A, GTF3C4, CD40LG, LACRT, KCTD10, KHSRP, HYAL2, NRP1, UBE3B, OTOF, IFT80, NPHP1, LRRC8C, GPAM, POMC, PSMB3, STK4, SERPINB7, LARP7, SOX4, SP3, SLC2A1, IDH3B, TCF20, STC1, CCL5, EXOC8, SIGLEC10, PARN, USP7, TGFB3, SDHB, MIER1, PREX1, ADAM17, CHRNG, TRIM8, MYCN, POLR3A, POMT2, NAV3, PPCDC, CNOT12, ACTL8, SLC6A1, MKKS, ERF, NIPBL, CDC42, BBS4, CEP63, HK1, VASP, CHRNB1, SORT1, CIZ1, TAS2R16, SLC25A23, MSTO1, WNT1, PTGER2, ZSWIM6, MTX2, PRDM5, CXCR4, ADA, PRSS8, BNIP3L, MAPK1, BID, STAMBP, RPS24, PIGW, TRIO, NDUFB3, VCAM1, NDUFA10, CREBBP, MMP14, HERC2, SCNN1B, PPP2CA, SLC8A2, DNAJC1, STXBP3, SMPD1, DNMT3A, ADAM23, SCARF1, NOTCH2, VAPA, RPL18, PMP22, COPA, THRAP3, CCT6A, PCDH19, FZD5, MLH1, SAMD9, MRPL38, PSEN1, GATA2, RAD51, TST, PTPRO, SF3B1, RAB3A, PIGT, RPL35A, SERPINH1, DPAGT1, EGR2, SLC10A2, CDCA7, RGS4, CBFB, SHH, WDR19, WEE1, PLOD1, TF, PBX1, RNF185, DGKZ, EEFSEC, NTSR1, SLC6A9, SUOX, VEGFA, MYADM, ALG8, RBBP7, ITK, MAP4K2, SUCLA2, SAA1, SRC, ZNF12, CAT, PSME1, NKAP, AP3B1, CACNA1B, VAV1, RPS13, SLC29A3, QKI, ESPN, TBX3, TGFB1, CFLAR, BCORL1, S100P, IL6, PTGER3, RIPK2, INPP5E, ITSN1, UQCRB, SLC12A6, UNG, ARID2, P4HB, PRKAG1, PRPF4, TFAP2A, NR1I2, HIF1AN, UBE2T, OVOL2, AP1S2, BAIAP2L2, GPR35, HBA1, CCL20, CHST7, NDUFS3, NCOR1, CHD7, PLA2G6, RPL15, RYK, COPB2, TYROBP, SNAP25, BCL2L2, GLA, UBA52, ROCK2, PPARG, PRKCQ, TNFSF15, SLC4A4, RPS6KB1, LPIN2, THOC5, RPL9, CTDP1, TRIM5, KLHL22, IFIH1, CAMK2D, WNT3, POPDC1, SEH1L, TERT, TBL1XR1, SEMA3E, EIF2B4, SLC35A2, JMJD1C, PDLIM7, MTA3, UBB, TAF4B, NDUFB11, SRP54, RNF135, MEIS2, PKD2, STS, LMBRD1, CLCN4, MTRR, STXBP1, BAK1, CD28, NTN1, XYLT2, TEAD1, RGN, SHANK3, DNAJA3, CEP192, WNT5B, MDH2, PRTN3, SMARCD2, SPRY4, ACVR1

Column: 12920_2022_1306_MOESM3_ESM.xlsx-GO_gene_sets_used_in_the_GSEA-Unnamed_304
Caption: Additional file 3. GO and KEGG gene sets used in the GSEA
Genes (277): RAD21, USP27X, UBC, PIK3CD, PSMB4, OTUB2, SNCA, CDK10, ZBED1, TCF3, CUL4B, KCNK15, KIF23, CTNND1, SPINT1, CHMP6, TSPO, RPS26, CDKL1, RPL18A, LTBP4, UCP1, OGDH, SUPV3L1, ARPC5L, DRC2, RPL37, NUP133, PTPN14, SLC8A1, PPP2CB, TACR1, UBB, GPR143, BIK, PURA, TANC1, EEF1A2, PSD2, ZFYVE19, BCL7B, MBTPS2, RNASEH2A, SCTR, RNASET2, WNT6, MYOZ1, CEP70, CASP3, LAMA2, BDNF, DOCK6, NAPA, CSF1R, SKI, TMEM98, FKBP14, TMSB4X, EIF2B2, NDUFS1, SLC6A1, PIK3CA, PRKCA, FARSB, ACSL4, PTPN1, TK2, GAS2L2, CBL, NCF1, DAXX, CASP8, MAP3K7, SLC35A2, TOX, CTSK, CNTN2, ACTG2, RUNX1, GPSM2, SMARCD3, RAP2A, MBTPS1, MCEE, ALG8, NCOR2, THBS1, PSAT1, FZD2, MC1R, RAB13, CALCOCO1, IFIH1, NPEPPS, RB1, HERC1, SRF, ZFP36L1, HLA-DPB1, RBL2, FAM50A, BRAP, PSMF1, BBS12, SIAH1, MADD, THOC1, FOXH1, VCL, DYNC1I2, AZU1, VAV2, ALMS1, BTRC, MYOCD, CEACAM1, PHKB, MME, XRCC5, FADD, STAT5B, PCDHB14, NKD1, STXBP1, MESP2, RIPK1, SLC35A1, TRAPPC4, PEX19, SLC6A11, SLK, GALK1, PIGT, SP100, CARD11, WNT7A, SIN3A, PTN, EFHC2, MMP28, SERINC4, TSPAN7, PHYH, LAMA3, PEX12, BMPR2, ICOS, SLC39A7, FIGN, RAC1, KLF9, GOLPH3, IQSEC2, ADIPOR2, DPYSL5, CCDC47, RPL17, SUMF1, SLC8A2, HEXA, CD47, BGLAP, TIPE2, TNF, POLR1D, MRPL36, VPS4B, TARBP2, CD1D, PTGER3, BSG, PSEN1, EIF2S3, ARID2, UROS, HECW2, CAMK2G, ARHGEF7, RPS14, PSME2, SESN2, LETM1, TGFB1I1, ROM1, HINT1, BTC, KCTD17, FZD6, LARP7, UQCRC1, TFR2, KRAS, ANXA11, YWHAB, NFIX, ADAM15, KLHL6, ATP6V1F, JPH3, PIP5K1A, CRLF2, ESAM, BCOR, STAMBP, MTRR, PLA2G2A, SNAP23, NPR2, SPHK1, CYSLTR2, STK11, CXCL6, CD4, ZMPSTE24, DHX38, SLC12A2, HYAL2, RPL10, NR2E1, MDH2, TNIK, DCPS, POLA1, DHCR24, PHF6, AGRN, SOX15, ALKBH7, ELOVL2, SORBS2, VCAM1, PEX3, VIL1, DNAJB13, SORL1, RRM2B, MYOM2, WDR1, YWHAE, EIF2AK3, PLD3, PTPN2, MYH3, VEGFA, MRPS34, TRIM21, SH3GL1, SLC25A12, SLC9A7, ROCK1, XRCC4, SEMA5A, GNPTAB, TLR2, RPS6KB2, CYP1B1, TAS2R10, FGF18, RBL1, PEX14, KHSRP, SFRP1, RP9, NOS1, VPS33A, CLCNKA, CASK, HTR2A, CDC14A, DDIT4, AP3B2, COG1, FANCF, RARB, CD9, FCHSD1, PRKG1

Column: 12920_2022_1306_MOESM3_ESM.xlsx-GO_gene_sets_used_in_the_GSEA-Unnamed_305
Caption: Additional file 3. GO and KEGG gene sets used in the GSEA
Genes (280): HDAC9, RRM1, TRAF3IP2, CYFIP2, TAOK1, SPRY4, UBE2A, MRPL34, CD2, S100A6, SLC30A3, TNFSF18, SP100, B2M, FAM20A, RASSF7, PLAG1, ERCC2, CCDC28B, IL33, UBC, WASL, GYG1, GPC4, PIAS1, ALG8, FOXJ2, TNFRSF18, RSPO2, UBE2N, STXBP2, CALB1, FGD3, JPH3, LIMS2, TRIO, WAC, CD44, LEP, PLEKHF2, PTGER4, PTPN2, VDAC1, PTPRJ, LIN7A, SOX12, SDC1, TAF7, COLQ, SIAH2, PCDHB13, CUL7, CDC14A, RNGTT, RB1, EIF4E2, BRCA1, LPIN1, SOAT2, CAMTA1, VPS4B, TWIST2, RALA, UMPS, CNOT6, SPARC, TLR2, SURF1, RAB11A, PIGO, PSAP, PITX2, PMM2, CAPG, RPE, LRRC56, BTD, TNFRSF14, HMGCL, RAD54B, DEDD, CENPF, SEMA4G, CUL1, PTEN, PPP1R3F, RPL37A, STIM1, POP1, SRR, ROCK1, CCL3, HLA-DRB1, VEGFA, HOMER2, SLC8A3, PNPT1, BMP6, OGT, TNIK, CNTN2, TLR1, TMOD1, GOSR1, PLAA, SNAP29, COL13A1, TBCD, HSD17B6, STX11, RCSD1, SNX25, TAX1BP1, ARX, SKAP1, SCN1B, TAS2R14, MERTK, BUB1B, LSM10, RPL19, G6PD, PLA2G7, SNAP25, RHBDF2, SAR1A, RAB27A, RAC1, SCNN1G, SOCS6, SOX10, OCRL, INPPL1, DOC2B, CHRNA3, VEGFB, RAB5A, SH3GL2, WAS, MMP28, SEMA3G, VPS13B, PDE6B, BOK, SPHK2, TMEM127, NDUFV2, TRIM37, CACNA1H, MESP2, SLC6A12, WNT10B, B4GALT1, ADD3, OAT, ARHGEF10L, ZNF16, STXBP1, TMEM108, HES4, SYTL4, LZTR1, KLRC4, RHBDF1, TRIM2, PPARA, SOAT1, TAL1, NOX4, RASAL1, EBF3, TMSB4X, ACSS2, SYK, KCTD7, TTN, TREML2, PLEKHA4, AACS, SENP2, FBXO31, ALMS1, MED12, TNNT3, MAPK1, UCP2, SLA2, MANBA, RPS18, CD3G, MEIS2, PSMB5, CAV3, OPTN, SUPT6H, TMEM129, BLM, TRPV4, YWHAG, FARS2, PPP2R1A, FANCE, WNT7A, TACR3, ATP2B3, CYP1B1, RPL11, NKX2-6, TGFBR2, VCP, POMT2, TSPO, KSR1, ATG5, ATP6V1G1, LINS1, WDR73, FLI1, SLC8A1, TNFAIP3, RPL35A, STAT3, NAPA, CHD6, PHOX2B, TBP, PTPN22, ODC1, AUH, SH3BGRL2, CAPN3, RBL2, ABHD5, TNF, TCF7L2, CCNE2, SOCS5, AGXT, EIF2B5, CXCL11, BRIP1, CASP2, TNS4, TPD52L1, IFT54, PINK1, HPRT1, ACTA2, ARMC2, CDKN1B, DHTKD1, DPF2, MAPRE2, ALS2, UQCRC2, VCL, FANCG, SMARCE1, NRAS, CD5, CCL2, SGPL1, LAMA2, GNRH1, STAT6, RBBP4, RPL18, RPL5, ATXN2, MTSS1, SLC25A22, TGFB3, TUBB3, ACP5, BICD1, ITGB4, P2RY12, CEP70, ZFAND1, ACTN1

Column: 12920_2022_1306_MOESM3_ESM.xlsx-GO_gene_sets_used_in_the_GSEA-Unnamed_306
Caption: Additional file 3. GO and KEGG gene sets used in the GSEA
Genes (273): WHR1, SCN1B, EDNRB, NDUFB3, TGM2, MRAS, OPA1, SHOC2, SPI1, EDF1, IFIH1, TASP1, WNT3, PROKR2, RETN, CYP2W1, SPTBN4, STXBP3, COL2A1, ULK1, KIAA0319, ZMYND11, SPAG4, PACS1, GPC4, SPN, PTPRK, CCM2, LINS1, MTMR1, TRIO, CNOT12, RUNX2, PTPRN, CBL, LIN7A, HELLS, COL4A1, KRAS, CCDC8, SHMT2, CCDC68, RPL12, DRC9, DZIP1L, POLR3D, NPR2, BDKRB1, TP53RK, SKIL, FARS2, CD3D, DPM1, TBXA2R, CALCA, SLC12A2, PTGER4, HRAS, CRIPT, ZBTB16, MAPK1, IGBP1, FANCA, CUL3, GOSR2, SPTBN1, PCDHB9, WWOX, CD59, TLR2, RPL35A, PHGDH, ARHGEF2, MIDN, PRDX1, PEX6, GMNN, S100A1, ALOXE3, RABEP1, WNT11, UBE2V1, TSC2, GAN, CBFB, PAPSS2, VNN1, SCG5, CDH23, HLA-DRB1, RNMT, ZC3H12A, FLT4, CHRM3, RBBP7, CXCL5, CHD7, FANCF, DRD4, SHH, EIF2AK3, CDK10, DMXL2, ALAD, USP37, PPFIBP1, RNF8, STX8, MAD1L1, TNRC6C, RAP1A, SRD5A2, KIF13A, KALRN, DGAT2, RND2, SLA, PTGFR, TM9SF4, RPL18A, RPL21, TERT, RPL10, TEK, RREB1, MAFB, F13A1, BCL10, BRCA2, CCKAR, SELL, CD6, AFF4, SMARCB1, BAZ1B, CDC42, PPP2R1B, LAS1L, MMP2, MARK4, VDAC3, LETM1, ANTXR2, SMAD4, RRM2, KLF1, RPL18, RIN2, SATB2, SH3GL3, C1GALT1, FBXL4, WIPF1, SEMA3F, UGCG, CLDN5, YWHAH, KLHL15, UBE2L6, GNAS, SKAP1, CALB2, MKS1, TMEM127, SLC8A1, EXO1, RIPK1, RNF122, NUP214, TLR4, SCRN3, USP7, TCP11, TRAF1, AKT1S1, ITGB4, PLA2G12B, TNFSF13, HIP1R, CD83, PSMB6, PICK1, DALRD3, RAB27B, RIPK2, PPP1R9A, KLF4, GTF2E2, RAE1, PSEN1, STK24, UBE2A, COX5A, GNE, AKR1C3, CRLF1, RPS19, ACTA2, CTNNB1, DYNLT1, UQCRFS1, CHD8, LTBP3, TKT, SLC6A13, TOR1A, BRPF1, TNF, PRDX2, TFR2, SOD1, P2RY11, CCND1, CLOCK, CENPF, WNT2, RPL38, SMO, VWF, PPM1F, LRBA, FSD1, PAK6, GAL, DDX50, LHX4, MAPK3, LMNA, STAT5B, CCL3, CCNA2, MVK, NIPA1, RAB27A, COL13A1, STEAP4, RELA, SRF, HDAC4, NCOA5, SNX14, CAV1, SLC8A3, IFT140, RDX, SLC6A8, ERCC5, NOX3, CHST3, IQGAP1, ACVR2A, EIF2B2, ISCU, LAPTM5, ROCK2, HPS4, MAD2L1BP, TNFRSF1A, SDCBP, SCN3A, NUBPL, TGFBR1, SLC41A2, CAPN2, TAF1, CUL4B, HAVCR2, TCF12, EED, MRPL32, PPARD, ARHGEF5, GPR137B

Column: 12920_2022_1306_MOESM3_ESM.xlsx-GO_gene_sets_used_in_the_GSEA-Unnamed_307
Caption: Additional file 3. GO and KEGG gene sets used in the GSEA
Genes (282): CANT1, UBE2B, PABPC4, C3, HYAL2, C2, DHX38, AMT, PPP2R5A, BRCA1, BCAR3, NPEPL1, MOAP1, XPA, PRPS1, CTSK, PDGFRA, MYOT, WNT3, RP1L1, ANXA9, CACNA1E, RERE, ZNF219, SLC39A4, MESP2, KISS1, MYOCD, PRKAR1A, DNAJB14, PEX7, SLC7A1, MAPT, PRDX1, PSMD6, DGAT2, RET, WDR4, TGFBR2, RPL19, INPP4B, KLRC4, WNT7A, ARHGDIA, RAD21, TTC19, PTPN11, OXSM, HYLS1, CDH23, ROM1, MRPL11, NSD1, SRR, TP53, SLC35C1, TSPO, TF, SLC9A1, GNPTAB, AFG2B, KLF4, PTPRM, GPC4, UCHL1, LRIG2, ABCB11, VCP, RSAD2, ASAH1, TLR4, CLEC7A, AURKB, B2M, HOXD13, SCARB1, ZNF207, COL1A1, IL33, UBQLN2, TRIM8, TAF3, RTN4R, RAB18, SPTA1, FADD, NECAP1, DDO, TESK1, ZNF81, CBLB, PURA, NIPBL, CSNK2A1, CD276, ERCC1, CDC14B, SEMA4A, SOD1, CCND3, CA2, ARPC5L, FBXL4, ZFP36L2, BCL10, SNAP25, ALKBH6, GPR174, RPS27, BDKRB2, ATP6V1A, MMP14, CDKL5, RAB33B, KHSRP, PTPN6, NRP1, EIF2B4, PTGFR, PAPSS1, UMOD, LSM2, TSFM, NEFH, TERT, TCHP, CDK5R1, NKX1-1, S100A5, SLC7A7, CYFIP2, RPL13, SACS, NDUFV1, AIRE, PIK3CA, ACTN2, PCDHB2, TAF7, CAV1, SFRP1, POLR1C, JAG1, INPP5E, MMP21, YWHAZ, EIF4H, LMX1B, BCS1L, BCL2, KIF1B, BSG, MAFB, DPF2, CD83, SBF1, TNR, RPS7, NUP107, TCF15, SAMD9, TNRC6C, PTTG1, DALRD3, BBS4, ZC3H12A, SDC2, RPS25, ITSN1, SCARB2, WDR24, SKI, CCL5, CD74, DTNBP1, STARD13, PRPF31, KY, CHD7, RARG, DCHS1, BMF, IKBKG, RPL22, PLCG2, IL1RAPL1, UQCRH, STEEP1, SQSTM1, MAPK7, HMBOX1, CAPZA1, SYK, ATRN, IL6ST, SELP, SORD, TSC1, EIF2AK4, CACNB3, SEC24C, TRAF2, KIF9, HADHB, BMP7, SULF2, TFAM, CWF19L1, ERCC6, ECE1, RAP1B, MEIS2, PARN, APLN, TBX19, PSTPIP1, OPRD1, LFNG, SCN7A, MKKS, STUB1, RNGTT, POP1, UBE2Q2, RAC1, RGPD2, FGD3, ACTG1, BRCA2, MORF4L2, BBS12, TRIB3, RIN3, LCAT, VPS37B, NOTCH1, COX15, NPM1, PARP6, SOX10, FCGR2A, BMPR1A, RASAL1, RBBP8, RAB3GAP1, TGM3, SLC22A5, RAC2, CD96, FOXH1, FXR2, LAT2, SHMT2, CDH1, KCNJ1, CERKL, BAK1, WNT2B, MTFMT, PRDX2, BAZ1B, PINK1, ATP13A3, UBA52, COG5, SPG7, HERPUD1, SPHK2, PTGIR, PRTFDC1, ARHGEF10, PSMB7, KIF1C, RASSF7, IARS2, WNT11, B3GAT3, GATAD2B, ABHD14B, SRC, SCGB3A1, TASP1

Column: 12920_2022_1306_MOESM3_ESM.xlsx-GO_gene_sets_used_in_the_GSEA-Unnamed_308
Caption: Additional file 3. GO and KEGG gene sets used in the GSEA
Genes (271): SLC8A2, CDH23, UBE2D3, TP53, TRPC1, CD3E, MICAL1, LIN7B, HIRA, TREX1, SEMA3B, RALB, CAPZA2, TEC, BCL2, C3, B3GAT3, YARS2, CREB3L1, CDC14A, BAX, CD28, PER2, TRIM5, NRL, STK11, ALDH4A1, ZNF205, PSMD9, PLOD3, KLHL7, DPF2, PLCG2, MCOLN1, SCARB2, RBX1, BMPR2, OPRK1, EIF2S3, COG4, EPS8L3, SLC6A1, GPR55, RNASEH2A, FLI1, PTPRC, MAN1C1, RAPSN, TRAF3, AAAS, TFAP4, UVRAG, ST14, CASQ1, SLC25A4, SREBF1, PRR7, CAV3, SLC12A2, PPP1CA, NR1H2, USP8, CTR9, TMEM107, RDX, B4GALT2, REST, PRRT2, SYNE1, FBN1, PDPR, SHH, BRIP1, TBPL1, RETN, RPL21, MAB21L1, AP3D1, PRP4K, RDH16, WWOX, RYR1, SLC22A5, ATP6V0E1, MTFR1, FAH, PAM, WDR4, CCL8, EVI5, USP6, BTRC, PRPS2, ORMDL3, PDGFRL, PSMB8, SAMD9L, GMFG, FANCF, LMNA, RPL14, CALCA, SRC, CD81, SELE, SPOCK2, POR, C1QBP, YAP1, TIAM1, ARID2, BNIP3L, RBL1, SFRP1, IL32, ABCB11, RPS27, KRTAP27-1, MRPL9, DDX54, ALG13, UBB, PPP1R1B, FOXRED2, MRPS2, FBXO31, TWIST1, RPL26, CASK, SFPQ, CREG1, ATRX, CBR4, LETM1, BSND, STK24, PURB, SRF, TINF2, IER3IP1, VAMP2, TRIM32, TOE1, SCN9A, PTPRO, PIGY, PTPN11, WNT7A, TBC1D3, TBCE, XRCC5, RANGAP1, SUCLG1, COPA, BTG1, PIWIL1, SERAC1, CDC20, ALDH6A1, TRIP12, TACSTD2, CFC1, APOL2, TGFBR1, LGMN, AGGF1, PDE4D, SOS1, HPS6, ADIPOQ, CD96, TF, GPT2, MRPL3, RPL23A, PYGL, LEMD3, RARB, USP27X, PEX1, DYRK3, SH2D1A, MAP1LC3A, STAMBP, IFIH1, RPL39, TMTC3, RGN, RGS2, MTM1, PEX13, TARBP2, TTN, CEP57, PPFIA1, SNX14, PAX8, CREBBP, MBD5, TRAF6, RPL15, SCD, ABL1, TMSB4Y, TAC3, PTPRA, NUP85, DPM1, ADAM17, MAP2K2, BFSP2, RIPK2, BOLA3, SOX15, HDAC4, BPI, OGT, IGBP1, CD1A, HIVEP2, SLC2A4, YWHAB, TCF4, MFN2, INPP5E, S100A6, RTN4, CPNE3, FEZ1, TRPV4, PPP2R5D, WT1, PHEX, FGFR3, DGUOK, ZP3, HMGCL, DHDDS, SMYD3, SYNJ1, CXCL12, VCP, SKI, KALRN, RIOK3, TRIO, SOCS2, HCRT, COL6A2, CDK5RAP2, PIGA, TMEM106B, ALG1, SGCG, AJAP1, MAN2B1, NOTCH2, TRAPPC4, MKKS, PHKG2, TLR4, S100A14, BMP5, PPP1R3E, SP1, TGFA, MTRF1, CEP290, FZD5, TSC1, PTGIR
